Gene lists read by software from the paper's tables and supplementary files (Rummagene). Names were converted to human gene symbols, whatever the organism studied; row order is not kept.

Genes (634): A1CF, AASS, ABAT, ABCA5, ABCB1, ABCC2, ABCD1, ABCG5, ABCG8, ABHD6, ABRA, ACACB, ACADL, ACADM, ACADSB, ACAT1, ACOX2, ACSL6, ACSM3, ACVR1C, ACY3, ADAMTSL3, ADCY1, ADH1A, ADH1B, ADHFE1, ADRB1, AGXT2, AKAP19, AKAP7, AKR7A3, ALB, ALDH1A1, ALDH3B1, ALDH6A1, ALDOB, ALKAL2, ALPI, AMIGO1, AMT, ANGPT1, ANGPTL1, ANO5, ANPEP, AOX1, APLP1, APOA4, APOH, APOM, AQP10, AQP11, AQP12B, AQP3, AQP8, ARHGDIG, ARHGEF26, ARRB1, ARSL, AS3MT, ASTN2, ATF7IP2, ATP1A2, ATP2A3, AZGP1, B3GALNT2, BACE1, BBIP1, BCL11A, BEGAIN, BEX1, BHLHA15, BNIP3, BRSK2, BTD, BTG2, BTNL3, C17orf78, C1orf115, C20orf202, C5, C6, C7, CA4, CACNB2, CADPS, CAMK2N2, CAPN13, CAVIN2, CBARP, CBS, CC2D1A, CCDC110, CCDC141, CCDC69, CCKBR, CCL25, CCL28, CCND2, CCNG1, CCNT2, CD160, CD36, CDHR3, CDIP1, CEBPA, CECR2, CEL, CELA2A, CELA2B, CERS4, CFAP70, CFAP73, CFAP91, CFTR, CHAC1, CHGA, CHN2, CHRM3, CIDEA, CIRBP, CITED2, CLK4, CLU, CNDP1, CNKSR3, COCH, COG8, COL4A3, COL4A6, COMTD1, COQ8A, COX19, CPA2, CPA5, CPEB3, CRAT, CREB3L3, CRELD2, CSN1S1, CTH, CTNND2, CTRC, CTRL, CTTNBP2, CUZD1, CXCL12, CXXC4, CYB5A, CYGB, CYP2C19, CYP39A1, CYP3A4, CYP4V2, CYS1, DAAM2, DCLK2, DDC, DENND5B, DERL3, DHDH, DHRS12, DIRAS3, DMD, DMPK, DNAJB9, DNASE1, DPEP1, DPP10, DPT, DTNA, DTX3, DYM, ECE2, ECHDC3, ECI2, EDNRB, EEF1A1, EGF, ELAPOR1, ENPP3, ENPP7, EPB41L4B, EPHA1, EPHA8, EPHB3, EPHX1, EPHX2, EPM2A, EPOR, ERICH4, ERO1B, ERP27, ESRRG, EXOSC7, F11, F8, FABP2, FAM107A, FAM13A, FAM149A, FAM171A1, FAM3B, FBXO22, FCRL5, FGFR1, FGFR3, FGL1, FHL1, FILIP1, FKBP11, FLVCR2, FOXP2, FREM1, FXYD1, FZD3, G6PC1, GAMT, GAREM1, GAS2, GATA4, GATC, GATM, GCAT, GDF10, GDPD2, GGT6, GHRL, GID4, GIPC2, GJB4, GKAP1, GLS2, GMNN, GNA11, GNG7, GNMT, GOLGA8A, GP2, GPAM, GPD1, GPHA2, GPM6B, GPR155, GPR62, GPT2, GRAMD1C, GRB10, GRB14, GREM2, GRIK3, GRPR, GSTA1, GSTA3, GSTA4, GSTM1, GSTM2, GUCA1C, GUCA2A, HAND1, HAPLN4, HEPACAM2, HHLA1, HIF3A, HMGCS2, HOMER2, HORMAD2, HS6ST2, HSDL2, HSPB6, IDH2, IDNK, IFNLR1, IFRD1, IFT20, IGFBP2, IGFN1, IGH, IL22RA1, IMPA2, INHA, ITGA7, JADE1, KAT2B, KCNAB1, KCNB1, KCNIP4, KCNJ13, KCNJ16, KCNJ5, KCNJ8, KCNK10, KCNK3, KCNN3, KCTD16, KCTD5, KDM8, KHK, KIAA1549, KIRREL2, KLB, KLF15, KLHL13, KLK1, KLK12, KLK2, KLK3, KLK4, KSR1, LARP1B, LCT, LEFTY1, LGALS2, LIFR, LMO3, LOC100996696, LPAR3, LRIG1, LRP4, LRRC2, LRRC43, LYRM9, LYVE1, MAB21L2, MALRD1, MAMDC2, MAN1A1, MAN2C1, MAOA, MAT1A, MCOLN3, MEIOC, MEIS1, MEP1A, MIA2, MKNK1, MKNK2, MLN, MMRN1, MOGAT2, MORN5, MPP7, MPV17L, MRO, MSRB1, MST1, MT1E, MT1F, MT1G, MT1H, MT1HL1, MT1M, MT1X, MTERF2, MTUS1, MTUS2, MUC15, MUC2, MYCL, MYLIP, MYOC, MYOT, MYRFL, MYRIP, MYZAP, N4BP2, NAA16, NADK2, NCAM1, NEDD4L, NEGR1, NEXMIF, NFASC, NFIA, NGB, NIBAN1, NIPAL4, NMRK1, NOMO3, NOS1, NPNT, NPRL2, NPY1R, NR0B2, NR3C2, NR5A2, NRCAM, NRG2, NRG4, NRTN, NSUN6, NSUN7, NTRK2, NUCB2, OAF, OLFM1, P2RX1, P4HB, PAIP2B, PAK3, PBLD, PBX1, PCDHB4, PCK2, PCMTD1, PCP4, PDCD4, PDE3A, PDE5A, PDE8B, PDIA2, PDK2, PDK4, PDXP, PDZK1, PEAK1, PEBP1, PEBP4, PELI2, PEX5L, PGM5, PHGDH, PIDD1, PIPOX, PIWIL2, PKD1L2, PKLR, PKNOX2, PLA2G12A, PLA2G12B, PLA2G1B, PLAAT5, PLCB1, PLCE1, PLEKHH1, PLIN4, PLIN5, PLPP5, PLXNA2, PM20D1, PNLIPRP1, PNLIPRP2, PON3, PPID, PPP1R12B, PPP1R1A, PPP2R2D, PRDM16, PRDX4, PRIMA1, PRKAR2B, PRKD2, PRKG2, PRLR, PROX1, PRPH, PRSS2, PRSS3, PSAT1, PSEN2, PSMD6, PTGER4, PTN, PTPRN, PTPRZ1, PXMP2, PYGM, PYM1, RAB11FIP3, RAB26, RAB30, RAB3D, RAB4B, RADIL, RAMP1, RBFOX3, RBM20, RBM47, RBP1, RBPJL, RBPMS2, REEP1, REG1A, REG1B, REG3A, REG3G, RGMA, RGN, RGS5, RHOBTB3, RNASE1, RNF125, RNF150, RNF186, RNF212, RORC, RYR2, SAMD15, SAT2, SATB1, SCAMP5, SCARA5, SCD5, SCN4B, SDR42E1, SEC11C, SEL1L, SELENOP, SEMA6A, SEMA6D, SERP1, SERPINI1, SERPINI2, SFRP5, SFTPC, SGK1, SGK2, SGSM1, SH3BGR, SHC3, SIDT2, SIGLEC11, SIM1, SLC10A2, SLC13A2, SLC16A10, SLC17A4, SLC1A2, SLC23A1, SLC25A15, SLC25A20, SLC25A34, SLC25A45, SLC26A3, SLC28A1, SLC2A2, SLC30A10, SLC30A2, SLC35G1, SLC37A4, SLC38A3, SLC39A14, SLC39A5, SLC39A8, SLC3A1, SLC41A1, SLC43A1, SLC46A1, SLC4A4, SLC51B, SLC52A1, SLC5A9, SLC6A19, SLC6A4, SLC7A2, SLC7A9, SMLR1, SMPDL3B, SMYD1, SOAT2, SOCS7, SORBS2, SOWAHA, SOX15, SOX6, SPAG4, SPATA31H1, SPINK4, SPX, SSR1, SSR4, SSUH2, ST3GAL3, ST6GALNAC4, ST8SIA3, STXBP6, SUCLG1, SULT1A2, SULT2A1, SUPT20H, SYBU, SYCN, SYNPO2, TAC3, TACR2, TCEA3, TENT5C, TEX11, TF, THRB, TLCD4, TLE2, TM7SF2, TMED6, TMEM221, TMEM52, TMEM97, TMPRSS11D, TMPRSS15, TMT1A, TNC, TNXB, TPST2, TREH, TRHDE, TRIM50, TRIM74, TRPA1, TRPV6, TSPAN12, TSPAN7, TTC36, TTLL7, TTN, TUBAL3, UBALD1, UGT2A3, UGT3A1, UNC5D, UNC93A, USP2, USP44, UVSSA, VEPH1, VIP, WDFY2, WNK2, WNT6, XBP1, XPNPEP2, YBEY, YIPF4, ZFP3, ZG16, ZNF503
Column: Table1.XLSX-Down-female-Gene_symbol
Caption: Click here for additional data file

Genes (13): CALD1, COL1A1, COL1A2, COL3A1, COL5A1, FN1, IGFBP3, ISG15, LOX, MX1, PPARG, SPARC, THBS2
Column: Table6.XLSX-Sheet1-Gender_Specified_Differentially_Expressed_Genes_in_Pancreatic_Cancer_Possible_culprits_or_accomplices
Caption: Click here for additional data file

Genes (12): CD55, COL5A2, EFNB2, GBP1, LCK, NT5E, RNF213, SAMD9, SERPINH1, SH3KBP1, TPM2, VCAN
Column: Table6.XLSX-Sheet1-Unnamed_1
Caption: Click here for additional data file

Genes (12): ANTXR1, ANXA1, CALD1, COL1A1, FN1, ISG15, LCK, LOX, PALLD, PPARG, SH3KBP1, SPARC
Column: Table6.XLSX-Sheet1-Unnamed_2
Caption: Click here for additional data file

Genes (9): CALD1, COL1A1, FN1, ISG15, LCK, LOX, PPARG, SH3KBP1, SPARC
Column: Table6.XLSX-Sheet1-Unnamed_3
Caption: Click here for additional data file

Genes (19): BID, COL1A1, COL1A2, COL3A1, COL5A1, COL5A2, EDNRA, FN1, FZD2, GLI2, IL1R2, ITPR3, KCNN4, LAMA3, PLAU, PPARG, RRAS, THBS2, WNT2
Column: Table5.XLSX-Male_-_Pathways-Unnamed_1
Caption: Click here for additional data file

Genes (1188): A4GALT, ABCA1, ABCA12, ABCG1, ABI3BP, ABL2, ABLIM3, ACMSD, ACP5, ACTB, ACTN1, ADAM11, ADAM12, ADAM17, ADAM19, ADAM22, ADAM28, ADAM30, ADAM8, ADAM9, ADAMTS12, ADAMTS14, ADAMTS3, ADAMTS4, ADAMTS6, ADAMTS9, ADAMTSL2, ADAMTSL4, ADCY7, ADGRF1, ADGRF4, ADGRV1, ADM, ADORA2B, AEBP1, AFM, AGAP2, AGPAT4, AHNAK, AHNAK2, AK1, AK4, AKAP12, ALOX15, ALPK2, AMOTL1, ANGPT2, ANK1, ANKFN1, ANKRD13D, ANKRD29, ANKRD34A, ANKRD35, ANKRD36, ANO1, ANTXR1, ANTXR2, ANXA1, ANXA2R, ANXA8L1, AP1S3, APOC1, APOL2, APOL4, AQP5, AQP6, ARAP3, AREG, ARHGAP20, ARHGAP22, ARHGAP23, ARHGAP26, ARHGAP4, ARHGEF12, ARHGEF15, ARHGEF2, ARID5B, ARL4C, ARL4D, ARMC3, ARMC9, ARRDC2, ASAP1, ASAP2, ASB17, ASGR1, ASIC1, ASPHD2, ASTN2, ASXL3, ATG16L1, ATG9B, ATP10A, ATP11A, ATP11B, ATP2B4, ATP6V0D2, ATP6V1G3, ATRNL1, ATXN7, ATXN7L1, B2M, B3GALT4, B3GNT4, B4GALNT3, B4GALNT4, B4GALT1, BAIAP2, BANK1, BASP1, BATF, BATF3, BBIP1, BCAS4, BDKRB1, BEAN1, BEND6, BGN, BHLHE40, BICD1, BID, BIK, BIRC3, BIRC5, BIRC7, BLACAT1, BLM, BMAL2, BST2, BTBD16, BTBD8, BTN2A2, BTN3A2, C10orf62, C19orf33, C1GALT1, C1QTNF6, C1orf54, C22orf23, C22orf31, C6orf15, CABYR, CACNA1C, CACNB1, CACNB3, CALD1, CALHM2, CALU, CAMKV, CAMP, CAPG, CAPN12, CAPN8, CAPSL, CARD11, CARD14, CASP2, CATSPER1, CAVIN1, CAVIN3, CBY3, CCDC148, CCDC187, CCDC197, CCDC74B, CCDC78, CCDC80, CCDC88B, CCL19, CCL20, CCN4, CCR7, CD109, CD52, CD55, CD70, CD80, CD83, CD99L2, CDC25B, CDC42EP2, CDC42SE1, CDCA4, CDH19, CDH3, CDH6, CDKN2A, CDR2L, CDRT15, CDX4, CEACAM6, CEACAM7, CELF4, CELSR1, CELSR3, CEMIP, CENPF, CENPI, CENPL, CENPW, CEP126, CEP170, CFAP300, CFAP43, CGREF1, CHCT1, CHD5, CHI3L1, CHN1, CHORDC1, CHRM2, CHRNA10, CIITA, CIMAP1C, CIMIP2C, CIP2A, CKM, CLCA4, CLCF1, CLDN1, CLEC2L, CLIC3, CLIC4, CLXN, CMTM3, CMTM7, CNN2, CNR2, CNTN1, COL10A1, COL11A1, COL16A1, COL17A1, COL1A1, COL1A2, COL20A1, COL22A1, COL25A1, COL3A1, COL4A5, COL5A1, COL5A2, COL7A1, COL8A1, COL8A2, COMP, CORO1C, CORO2A, COX6B2, CPNE7, CPT1C, CPZ, CRABP2, CRB1, CRCT1, CREG2, CRIP1, CRIP2, CSNK1E, CSPG4, CST6, CSTA, CSTB, CT45A5, CTAG2, CTHRC1, CTLA4, CTSC, CTSK, CTTN, CXCL10, CXCL13, CXCL3, CXCL8, CYB5R2, CYP1A2, CYP26A1, CYP2A7, CYP4F22, CYRIA, DAO, DCBLD2, DCD, DCTN1, DDX60L, DENND2C, DENND3, DEUP1, DGKH, DIO2, DIO3, DIPK2B, DKK1, DKK2, DKK3, DLC1, DLEU7, DLL3, DLX2, DMP1, DMRT2, DMRT3, DNAH2, DNAJA4, DNAL1, DNHD1, DNM3, DNTT, DNTTIP1, DOCK11, DOCK7, DOK6, DPYSL3, DRAXIN, DRC12, DUOX1, DUOXA1, DUSP5, DUSP7, DYDC2, DYRK1A, DYRK3, EAF1, EDDM3A, EDNRA, EFNB1, EFNB2, EGFL6, EGR3, EGR4, EHBP1L1, EHD1, EHD2, EHD4, EIF4E, EIF5A2, ELF4, ELF5, ELK3, ELOA2, EMP3, EMX2, ENO2, EPB41L4A, EPHA2, EPHA4, EPHA5, EPS8L1, EPSTI1, EPYC, ERAP2, ERAS, ERC1, EREG, ESPN, EYA3, F2, FADS1, FAM133A, FAM163A, FAM20C, FAM221B, FAM229B, FAM9A, FAM9C, FANCA, FAP, FBXL17, FBXL2, FBXO32, FBXW10B, FCHO1, FCRL1, FDXACB1, FERMT1, FGD6, FGF8, FGFBP1, FGR, FHL2, FJX1, FKBP10, FKBP1A, FMN1, FN1, FNDC10, FOSL2, FOXD1, FOXD4, FOXF2, FSCN1, FSD2, FXYD5, FZD2, G6PD, GABBR2, GABRD, GAD1, GALNT10, GALNT5, GARIN2, GATA3, GBP1, GBP2, GBP3, GBP4, GBP5, GDI1, GFRAL, GJB2, GJB3, GJB4, GJB5, GJC2, GLI1, GLI2, GLRA1, GLYAT, GMIP, GNA15, GNB4, GOLIM4, GPBAR1, GPC5, GPR132, GPR22, GPR4, GPR68, GPR85, GPR87, GPRC5A, GPSM2, GPX8, GRIK2, GRPEL2, GTSE1, GZMB, H2AC19, H2AP, H2BC1, H3C11, H4C11, H4C12, H4C15, HAPLN3, HBEGF, HCAR1, HCFC1R1, HDAC7, HECW2, HENMT1, HEPACAM, HES2, HEXA, HILPDA, HIP1, HIPK3, HK1, HK2, HLA-A, HMGA1, HNRNPM, HOMER1, HOXA10, HOXA9, HOXB4, HOXB5, HOXB6, HOXC9, HRH1, HS3ST1, HS3ST3A1, HS6ST3, HSD17B13, HSPA1A, HSPA6, HTR6, HTRA3, HTRA4, ICAM1, ID1, IER5L, IFI16, IFI27, IFI30, IFI44, IFI44L, IFI6, IFIT2, IFITM1, IFITM3, IFT56, IGDCC4, IGF1R, IGF2BP3, IGFBP3, IGFBP5, IGSF9B, IKZF2, IL11, IL13, IL16, IL18BP, IL1A, IL1R2, IL1RAP, IL1RAPL2, IL1RN, IL20RB, IL22, IL23A, IL24, IL25, IL31, IL4I1, INF2, INHBA, INPP4B, INSL4, INSL5, IQCH, IRAG1, IRAK2, IRAK3, IRF5, IRF7, IRS1, IRX5, IRX6, ISG15, ISG20, ISL2, ISLR, ITGA1, ITGA11, ITGA3, ITGAX, ITGB3, ITGB4, ITPKC, ITPR3, JADE2, JAK3, JAKMIP3, JHY, JPT1, KAT6A, KATNAL1, KCND2, KCNE1, KCNH5, KCNJ2, KCNK2, KCNN4, KIAA1217, KIAA1549L, KIF1C, KIF26B, KIF2C, KIF7, KIRREL1, KITLG, KLF2, KLF7, KLHDC7B, KLHL1, KLHL10, KLHL14, KLHL25, KLHL29, KLHL4, KLK10, KLK6, KLK8, KMO, KNDC1, KPNA2, KREMEN2, KRT14, KRT15, KRT16, KRT17, KRT23, KRT6C, KRT7, KYAT1, KYNU, LAG3, LAMA3, LAMB3, LAMC2, LAMP3, LAMP5, LANCL3, LAYN, LBH, LCE2B, LCK, LCLAT1, LCN2, LDAF1, LDHAL6A, LDLRAD1, LEF1, LEFTY2, LEMD1, LETM2, LGALS1, LGALS14, LGALS7, LGALS7B, LGALS9C, LGR6, LHCGR, LIF, LIMD2, LIPG, LMNA, LMOD3, LOX, LOXHD1, LOXL1, LPCAT2, LPCAT4, LRCH1, LRFN4, LRP1, LRP8, LRRC15, LRRC4B, LRRC8A, LRRFIP1, LSP1, LST1, LTB, LURAP1, LUZP2, LY6D, LY6E, LY6K, LYPD5, LZTS1, MAD1L1, MAGEA11, MAGEB6, MALL, MAP2, MAP4K4, MAP7D3, MARCKSL1, MARVELD1, MBOAT2, MBP, MC1R, MDFI, MDGA1, MDK, MEAK7, MECOM, MEF2A, MEGF6, MET, MEX3A, MFAP3L, MGAT5B, MGLL, MIA, MICALL2, MKX, MLPH, MMP11, MMP14, MMP16, MMP23B, MMP3, MMP7, MMP9, MOV10L1, MPZ, MPZL2, MRAS, MRC2, MROH6, MSLN, MSN, MST1R, MT4, MTMR11, MTSS2, MUC16, MUCL1, MUCL3, MX1, MX2, MYBL1, MYO16, MYO1E, MYO1H, MYO9B, MYOF, MYOZ2, N4BP3, NABP1, NAV1, NAV2, NAV3, NCBP2, NCEH1, NCR2, NCS1, NDC80, NDE1, NECTIN4, NEK2, NFAM1, NFE2L3, NHERF2, NHS, NKAIN4, NLGN3, NLRP1, NLRP4, NMU, NNMT, NOCT, NOD1, NOX1, NOX4, NPAS1, NPFFR2, NPR3, NPSR1, NPTX1, NQO1, NR2E1, NR4A3, NRP2, NT5DC2, NT5E, NTM, NTRK2, NTSR1, NUAK1, NUDT10, OAS2, OAS3, OASL, OLFML2B, OLR1, OR11G2, OR1G1, OR2J2, OR2W1, OR5T2, OR7D2, OSBPL10, OSBPL3, OSM, OXCT1, P3H2, P4HA3, PAF1, PALLD, PANX1, PAPLN, PARP14, PAX8, PBX4, PCDH7, PCDHB1, PCDHB9, PCDHGB6, PCED1B, PCGF3, PDCD1, PDGFRB, PDK3, PDLIM2, PDLIM4, PDLIM7, PDPN, PEA15, PEAK1, PER1, PER3, PFKFB3, PFKP, PGK2, PGM2L1, PHF19, PHLDA1, PHLDA2, PHLDA3, PHYHIP, PIEZO1, PIEZO2, PIF1, PITX1, PKM, PLA2G2F, PLAAT3, PLAAT4, PLAU, PLAUR, PLCD3, PLCH1, PLEKHA2, PLEKHG2, PLEKHN1, PLEKHO1, PLK3, PLPP4, PLPPR5, PLXDC1, PLXNA1, PLXNA4, PLXNC1, PMCH, PMEPA1, PML, PNMA2, PNPLA3, PODNL1, POGLUT2, POTED, POTEE, POU1F1, PPARG, PPEF1, PPFIA1, PPIAL4A, PPM1N, PPP1R15A, PPP1R18, PRB2, PRICKLE1, PRICKLE4, PRND, PROC, PRR29, PRR5L, PRRX2, PRSS23, PSCA, PSG7, PSMB9, PSORS1C1, PSTPIP1, PTAFR, PTGFR, PTGIS, PTGS2, PTPN14, PTTG1, PTTG1IP, PYGB, QTMAN, RAB31, RAB34, RAB36, RAB3B, RAB3IL1, RAC2, RAD51B, RAD54L, RALA, RALGDS, RAP2B, RAPH1, RARG, RARRES1, RASA3, RASAL1, RASAL2, RBMS1, RBMS3, RCVRN, REC8, RELB, REXO1, RFLNA, RGMA, RGS12, RGS16, RGS4, RGS9BP, RHBDL2, RHOXF2B, RIN1, RIPOR2, RNASE11, RND3, RNF112, RNF122, RNF2, RNF207, RNF213, RNF39, ROBO1, ROS1, RPN1, RPP25, RRAD, RRAS, RSAD2, RSPH10B, RSPH6A, RUNX1, RUNX1T1, S100A11, S100A16, S100A2, S100A3, S100A4, S100A6, S100P, S1PR4, S1PR5, SAA1, SAA2, SACK1A, SALL3, SAMD12, SAMD14, SAMD4B, SAMD9, SAMD9L, SCD, SCEL, SCML2, SCN8A, SCUBE3, SDC3, SEC14L3, SELE, SELPLG, SERPINB2, SERPINB5, SERPINB9, SERPINH1, SERTM1, SFRP4, SFTA2, SFTPA2, SGIP1, SH3BGRL3, SH3KBP1, SH3RF2, SH3TC2, SHCBP1, SHISA2, SHOX2, SIGLECL1, SIM2, SIX1, SLC15A3, SLC16A3, SLC17A9, SLC20A1, SLC22A3, SLC24A3, SLC25A12, SLC26A7, SLC2A1, SLC2A14, SLC35D4, SLC38A12, SLC38A7, SLC45A3, SLC4A11, SLC6A14, SLC6A6, SLC7A6, SLC9B2, SLCO1A2, SLCO1B3, SLCO3A1, SLCO4A1, SLFN11, SLFN13, SLFN5, SLPI, SMAGP, SMCO2, SMIM43, SMPX, SNAI1, SNF8, SNN, SNX21, SNX5, SOCS3, SOHLH1, SOST, SOX4, SP140, SP140L, SPAG17, SPARC, SPATA22, SPDYA, SPHK1, SPOCD1, SPOCK1, SPRY4, SPTBN5, SPTSSB, SPZ1, SRPX2, SRSF6, SSMEM1, ST6GAL2, ST6GALNAC5, STAMBPL1, STC1, STEAP1, STING1, STK10, STON2, STRA6, STRIP2, STX1A, SULF1, SULF2, SV2A, SYMPK, SYNDIG1, SYNE3, SYNJ2, SYT10, SYT12, SYT16, SYT17, SYTL2, TAAR9, TACC3, TACR1, TAF9B, TANC2, TAPBP, TAT, TBC1D2, TBX15, TBX2, TCP11, TDRD5, TEDC1, TEDC2, TENM4, TES, TEX47, TFAP2A, TFF1, TFF2, TGFB2, TGFBR2, TGIF2LY, TGM1, TGM2, TGM4, TGM5, THBS2, THSD7A, TIGIT, TIMP1, TINAGL1, TLR10, TLR9, TLX3, TM4SF19, TMC1, TMC6, TMC8, TMCO1, TMEM132D, TMEM158, TMEM200A, TMEM201, TMEM240, TMEM270, TMEM44, TMOD3, TMPRSS3, TMPRSS5, TMSB10, TNC, TNFAIP2, TNFAIP6, TNFRSF21, TNFRSF25, TNFRSF6B, TNFRSF9, TNFSF11, TNFSF15, TNK2, TNNI2, TNNT1, TNRC6C, TNS4, TOR4A, TP63, TPBG, TPH2, TPM1, TPM2, TPM4, TPRG1, TRAF1, TRAF2, TRAPPC3L, TRERF1, TREX2, TRIB1, TRIM17, TRIM29, TRIM31, TRIM54, TRIM59, TRIM7, TRIO, TSHR, TSPAN1, TSSK6, TTC21A, TTN, TTPAL, TTYH3, TUBA3C, TUBA4A, TUBB3, TULP3, TWIST1, TYMP, UBD, UBE2S, UBE2T, UBXN10, UCMA, ULBP2, UNC13D, UPP1, USP18, UTP11, UTS2, VAV1, VCAN, VCL, VGLL2, VILL, VMO1, VSIG1, VSIG2, VSNL1, VSTM2L, VWC2L, VWDE, WFDC2, WIPF1, WNT10A, WNT2, WNT7A, WNT7B, WNT8A, WWTR1, XAF1, XRCC2, YEATS2, YWHAG, ZBED2, ZBED5, ZBTB1, ZBTB32, ZBTB33, ZC3H12A, ZC3HAV1, ZCCHC2, ZFAND5, ZG16B, ZIC1, ZNF185, ZNF365, ZNF462, ZNF469, ZNF483, ZNF507, ZNF605, ZNF81, ZSCAN4
Column: Table3.XLSX-Up-male-Unnamed_3
Caption: Click here for additional data file

Genes (1207): A1CF, AADAC, ABAT, ABCA5, ABCC2, ABCC6, ABCG5, ABHD12, ABHD16B, ACAA1, ACAA2, ACAD10, ACADM, ACADS, ACADSB, ACAT1, ACBD4, ACO1, ACOT12, ACOX1, ACOX2, ACP2, ACSL6, ACSM2B, ACSM3, ACTR3B, ACTR3C, ACY3, ADAMTS7, ADAMTSL5, ADARB1, ADARB2, ADCYAP1R1, ADGRA1, ADGRF5, ADH1A, ADH1C, ADPRHL1, ADRA1D, AGA, AGAP3, AGBL3, AGXT2, AK3, AK9, AKAP19, AKAP7, AKR7A3, AKR7L, ALAD, ALDH3A2, ALDH5A1, ALDH6A1, ALDOA, ALDOB, ALG14, ALKAL2, ALOX15, ALPI, ALPP, AMHR2, AMN, AMOTL1, ANK3, ANKDD1A, ANKEF1, ANKRD33, ANKRD40CL, ANKRD46, ANKRD53, ANKS4B, ANO5, ANPEP, AOX1, AP3M1, AP5B1, APBA1, APC2, APLF, APOA1, APOA4, APOB, APOBEC2, APOC3, APOF, APPL1, AQP10, AQP11, AQP12B, AQP2, AQP8, ARHGAP18, ARHGAP33, ARHGDIG, ARHGEF39, ARPIN, ARSL, ARTN, ASAH2, ASB16, ATAD3C, ATN1, ATOH1, ATOH7, ATP10B, ATP1A1, ATP1A3, ATP1A4, ATP5F1A, ATP8A1, ATRN, AUH, B3GNT6, B3GNT7, BAALC, BCAM, BCAT1, BCL2, BCLAF1, BDH2, BEGAIN, BEND2, BEST4, BEX5, BHLHA15, BHLHE23, BICRA, BKGD, BMP5, BMP8B, BMPER, BNIP3, BORCS8, BPHL, BPIFB2, BRSK2, BTD, BTG2, C17orf78, C19orf73, C1QTNF9, C1orf105, C1orf115, C2CD4A, C2CD4B, C3orf62, C5, C6orf52, C8A, CA1, CA4, CA7, CACNA1B, CACNA1E, CACNA1I, CACNG3, CACTIN, CADM1, CADM3, CAMKK2, CAND1, CARMIL3, CASKIN1, CASTOR2, CAT, CBR3, CBS, CCDC110, CCDC171, CCDC196, CCDC198, CCDC57, CCDC69, CCDC91, CCKBR, CCL25, CCNC, CCND2, CCNG1, CCNP, CCR9, CD4, CD84, CDADC1, CDC14A, CDC42BPB, CDC42EP1, CDC42EP5, CDC50B, CDH22, CDH24, CDH9, CDHR5, CDIP1, CDNF, CDX1, CEACAM19, CEBPA, CEL, CEND1, CEP135, CEP68, CEP70, CERS4, CES2, CES3, CFAP107, CFAP65, CFAP91, CGNL1, CHAC1, CHAD, CHCHD5, CHID1, CHN2, CHRM2, CHRM3, CHRNA4, CHRNA7, CHRNB1, CHST13, CHST5, CIB2, CIDEB, CINP, CIRBP, CKB, CLDN16, CLDN3, CLDND2, CLEC4M, CLN3, CLN8, CMIP, CNDP1, CNDP2, CNGB1, COBLL1, COCH, COG3, COG6, COL25A1, COL27A1, COMTD1, COQ8A, COX6A2, CPB1, CPB2, CPEB3, CPEB4, CPNE6, CPO, CPT2, CPTP, CRAT, CRBN, CREB3L1, CREB3L3, CREM, CRHR2, CRYL1, CSDC2, CSMD3, CTAGE1, CTH, CTRB1, CTRL, CTTNBP2, CTXN1, CXCL12, CXXC4, CXorf51A, CYB5A, CYB5R3, CYC1, CYP1A2, CYP2E1, CYP39A1, CYP3A5, CYP4F2, CYP4V2, DCAF10, DCAF4, DDC, DDO, DECR1, DEFA6, DEFB4A, DENND5B, DEPDC7, DERL3, DGKZ, DHDDS, DHRS11, DHRS12, DIRAS1, DIRAS2, DLGAP2, DLGAP3, DLL1, DMAC2, DMD, DMWD, DNAAF8, DNAH6, DNAH7, DNAJC28, DNASE1, DNASE1L2, DOC2B, DOCK3, DPEP1, DPP10, DSP, DTD2, DTNA, DTX1, DUSP15, DYM, DYNLT2, ECE2, ECHDC3, ECI2, EEF1A1, EEF1AKMT3, EEF2, EFNB3, EHHADH, EIF2AK3, EIF3A, EIF3F, EIF4B, ELAPOR1, ELFN1, EN2, ENPEP, ENPP1, ENPP3, ENTPD3, ENTREP1, EP300, EPB41L4B, EPB41L5, EPHX1, EPHX2, EPOP, ERBB2, ERN1, ERO1B, ERP27, ERVV-2, ESPN, ESRRG, EVI5L, EVX1, EXOC3L2, F11, F13B, F8, FAAH, FAAH2, FABP2, FADS6, FAM131C, FAM135B, FAM13A, FAM217A, FAM219A, FAM3B, FAM43B, FASTKD1, FAT3, FBP1, FBP2, FBRSL1, FBXL17, FBXL19, FBXL4, FBXO17, FBXO25, FBXW4, FCGBP, FCRLB, FGF12, FGF3, FGFR2, FGFR4, FGL1, FHIT, FITM1, FKBP11, FMO5, FOLH1, FOXB1, FOXE1, FOXH1, FOXJ1, FOXN1, FOXO4, FOXP2, FOXQ1, FRAT2, FRMD4A, FTCDNL1, FUT1, FZD3, FZD5, G6PC1, GABARAPL1, GABRA2, GABRR1, GALNT9, GALR3, GAMT, GAREM1, GAS2, GATA4, GATA5, GATM, GBA3, GCAT, GDF10, GDNF, GDPD1, GFI1, GFRA4, GGACT, GGT6, GGTLC2, GH2, GHRH, GHRL, GIP, GIPC2, GJC3, GJD2, GJD3, GK, GKAP1, GLDN, GLP1R, GLS2, GLTPD2, GMCL1, GMNN, GNG7, GNMT, GOLGA4, GOLT1A, GP6, GPD1, GPHB5, GPR150, GPR155, GPR156, GPR161, GPR37, GPR50, GPR78, GPSM3, GPT2, GPX6, GRAMD1C, GREM2, GRIN1, GRIN2D, GSE1, GSG1, GSTA1, GSTA2, GSTA3, GSTA4, GSTA5, GSTM1, GSTM3, GUCA1C, GUCA2A, GUCA2B, GYG2, H2AZ2, H4C13, H4C2, H4C3, H4C4, HACL1, HADH, HAGH, HAPLN4, HBQ1, HCN2, HCN4, HEBP1, HELZ2, HES6, HHEX, HMX1, HNF4A, HNF4G, HOGA1, HOOK1, HOXA3, HOXC11, HRH2, HSD17B8, HSDL2, HTR3E, HTR4, HYKK, IDH2, IDNK, IER5, IFITM5, IFNA10, IFNLR1, IFT20, IGSF23, IKZF3, IL22RA1, IMPA2, INAFM1, INHBC, INO80D, INPP5J, INSR, IQGAP2, IQSEC2, IQSEC3, IRAG2, IRS2, IRX3, ITIH1, ITLN2, ITPR2, JADE1, JAK3, JCAD, KALRN, KASH5, KAT6B, KCNAB1, KCNJ11, KCNK10, KCNK3, KCNK7, KCNQ1, KCNV1, KCTD16, KHK, KIAA0319L, KIAA0513, KIAA1549, KIAA1958, KIF1A, KIF1C, KIF26A, KISS1R, KLB, KLF11, KLF16, KLK1, KLK12, KLK3, KLK4, KMT2C, KMT2D, KRT12, KRT81, KRT85, KRT9, KRTAP1-3, KRTAP11-1, KRTAP13-1, KRTAP13-2, KRTAP2-1, KRTAP2-3, KRTAP2-4, KRTAP4-1, KRTAP4-3, KRTAP4-5, KRTAP5-9, KRTAP9-3, KSR1, L3MBTL4, LAMB4, LARGE2, LBX1, LCE1A, LCE1C, LCE1D, LCE3E, LCT, LDLR, LEAP2, LGALS2, LGI3, LGR4, LIFR, LIG4, LIM2, LIX1, LLGL1, LMAN1, LMF1, LMF2, LMO3, LNX1, LNX2, LPA, LPAR3, LRAT, LRIG1, LRP10, LRP1B, LRP2BP, LRP3, LRP4, LRPAP1, LRRC28, LRTM2, LVRN, LY6G6F, LYNX1, LYRM9, MAB21L3, MAMSTR, MAN1A1, MAN1A2, MAN2A1, MAOA, MAP2K5, MAP3K1, MAP7, MAPK8IP1, MAPK8IP3, MARVELD3, MBD3L1, MBL2, MCFD2, ME1, MEFV, MEP1A, MEP1B, MEX3D, MFRP, MFSD6L, MGAM, MGAT4A, MIA2, MIA3, MINDY1, MKNK2, MLN, MLYCD, MMP17, MNMIP1, MNX1, MOAP1, MOB3B, MOBP, MOGAT2, MOGAT3, MOS, MPIG6B, MPND, MPP1, MPP7, MPV17L, MRE11, MRNIP, MRO, MROH8, MSRA, MSRB1, MST1, MT1F, MT1G, MTA1, MTERF2, MTSS2, MTTP, MTUS1, MTUS2, MUC12, MUC15, MUC2, MXD3, MYC, MYCN, MYH14, MYH6, MYH7, MYNN, MYPOP, MYRIP, MYZAP, NACA, NAT2, NAXD, NCSTN, NDOR1, NDUFA10, NECTIN1, NEDD4L, NEK3, NEU4, NEURL1, NEUROD2, NEUROG1, NEUROG3, NGB, NGEF, NIBAN1, NIBAN2, NKD1, NKD2, NKX1-2, NKX2-3, NLRC3, NMNAT3, NOMO1, NOS1, NPAS3, NPBWR1, NPNT, NPSA, NPY, NPY2R, NR0B2, NR1D2, NR1I3, NR3C2, NR5A1, NR5A2, NRCAM, NRG2, NRG4, NRSN2, NSUN7, NT5C3B, NTN5, NUCB2, NUDT11, NUDT7, NXPE4, NXPH4, NYX, OCRL, OGFR, OMG, OPRM1, OR10R2, OR12D2, OR1E1, OR2H1, OR4C15, OR51B5, OR5A1, OR6K2, OR6M1, OR7A17, OTC, OTUD3, OVOL1, P2RX1, P4HB, PABPC4, PACSIN1, PAIP2B, PAK5, PAQR7, PARD6A, PARD6G, PARP10, PARPBP, PAX3, PBLD, PBX1, PCCB, PCDHB5, PCGF2, PCK1, PCK2, PCMTD1, PCNX3, PCSK1N, PDCD4, PDE6H, PDIA2, PDK2, PDK4, PDXP, PDZK1, PEAR1, PELI2, PEX7, PFKFB4, PFKL, PGA3, PGAP6, PGM1, PGP, PGPEP1, PHGDH, PHOX2A, PHYHIPL, PIF1, PIP5K1B, PITPNC1, PIWIL2, PIWIL3, PKHD1, PKN2, PLA2G12A, PLCB1, PLCE1, PLD1, PLEKHH1, PLIN5, PLPBP, PLPP5, PLXNA2, PM20D1, PNLIPRP1, PNMA2, PNPLA5, POLM, POLR1D, POLRMT, POMC, POMZP3, POTEG, POU3F3, PPARA, PPARGC1A, PPM1A, PPP1R11, PPP1R36, PPP1R9A, PPP2R2D, PPP6R1, PRB3, PRDX4, PRKAB2, PRKAR2B, PRLR, PRODH2, PROX1, PRR21, PRR35, PRR36, PRR5, PRR7, PRSS16, PRSS3, PRSS53, PRSS56, PSAT1, PSEN2, PSMD6, PSORS1C2, PTF1A, PTGER4, PTGR2, PTMS, PTP4A1, PTPN3, PUS10, PXMP2, QPCTL, QPRT, QRFPR, RAB17, RAB26, RAB3D, RAB3IP, RAB40C, RAD17, RADIL, RAMP1, RANBP3L, RAP1GAP2, RARRES2, RAVER1, RAVER2, RBKS, RBM47, RBMY1B, RBP2, RCOR2, RDH12, REEP1, REEP6, RET, RETNLB, RETREG1, RETSAT, RGN, RGS13, RHOBTB3, RHOU, RIC3, RIMS1, RNASE1, RNF186, RORA, RORC, RPL13, RPL22, RPL3, RPL3L, RPS4Y1, RPS4Y2, RPSA, RRAGD, RRBP1, RSPO2, RTN3, RTP5, RUNDC3B, S100G, SACK1F, SAGE1, SAP25, SARDH, SATB1, SCAND3, SCARF2, SCD5, SCN11A, SCN3B, SCT, SCTR, SDK1, SEC11C, SEC63, SEL1L, SEMA3G, SEMA6A, SEMA6D, SERPINA4, SERPINB1, SERPINB6, SERPINI1, SERPINI2, SESN1, SF3A2, SGK1, SGK2, SGMS1, SH3YL1, SHANK2, SHC3, SHISA9, SHLD1, SI, SIDT2, SIK1, SIK2, SLC10A2, SLC12A1, SLC16A10, SLC17A4, SLC18A1, SLC1A2, SLC1A4, SLC22A23, SLC22A9, SLC23A1, SLC25A15, SLC25A20, SLC25A37, SLC25A45, SLC25A5, SLC25A6, SLC26A1, SLC26A3, SLC27A2, SLC28A1, SLC2A2, SLC2A9, SLC30A2, SLC31A1, SLC34A3, SLC35G1, SLC37A4, SLC38A5, SLC39A14, SLC39A5, SLC39A8, SLC3A1, SLC43A1, SLC46A1, SLC4A1, SLC4A4, SLC5A11, SLC5A12, SLC5A9, SLC6A1, SLC6A4, SLC6A5, SLC6A8, SLC7A2, SMARCC2, SMCR8, SMPDL3A, SMPDL3B, SMR3A, SNTB1, SNTG2, SNX2, SOAT2, SORD, SOWAHA, SOX1, SOX17, SOX18, SOX3, SOX30, SOX6, SOX8, SP5, SP8, SPACA3, SPAG4, SPAG6, SPDYE1, SPDYE3, SPEM1, SPINK7, SPPL2B, SPPL3, SPRY3, SPSB4, SRSF8, SSC4D, SSR4, SSTR1, SSU72, SSX2, ST3GAL1, ST6GALNAC4, STAB1, STEAP3, STK35, STOX1, STOX2, STRADB, STXBP5, STXBP6, SUCLG1, SULT2A1, SVOPL, SYBU, SYCE1L, SYDE2, SYN1, SYNGR4, SYNPO, SYT6, TAAR8, TADA2B, TAPBP, TAS2R31, TAS2R7, TATDN1, TBC1D8, TBX10, TBX20, TBXT, TC2N, TCEA3, TCIM, TECR, TECTB, TENT5C, TEX11, TGFBR3, THEM5, TIAM1, TIFA, TLCD4, TLX2, TM6SF2, TM7SF2, TM7SF3, TMBIM6, TMED6, TMEM116, TMEM175, TMEM191B, TMEM220, TMEM229A, TMEM25, TMEM256, TMEM266, TMEM273, TMEM52, TMEM64, TMEM97, TMIGD2, TMLHE, TMOD1, TMPRSS12, TMPRSS15, TMPRSS2, TMT1A, TNFRSF10D, TNK2, TNRC6A, TNXB, TOM1L1, TONSL, TP53INP1, TP53TG3, TP73, TPCN2, TPRN, TPSG1, TPST2, TRABD, TRABD2B, TRAPPC14, TREML1, TRIM35, TRIM49, TRIM50, TRPA1, TRPM6, TSPAN10, TSPO, TSSK4, TTC17, TTC31, TTC38, TTLL7, TTYH1, TUBAL3, UCN2, UGT2A3, UGT2B10, UGT2B11, UGT2B15, UGT2B17, UGT2B28, UGT2B4, UGT3A1, UHRF1, UMOD, UMODL1, UNC13D, UQCR10, USHBP1, USP36, UTF1, UTS2R, VAV3, VIP, VIPR2, VMAC, VPS13C, VPS26B, VPS37A, VPS51, VSIG10, WDFY4, WDR49, WNK2, WNK3, WNT6, XAGE2, XBP1, XK, XKR6, XPNPEP1, ZBTB41, ZC2HC1C, ZC3H8, ZC3HAV1L, ZDHHC21, ZFPM1, ZFY, ZFYVE9, ZG16, ZIM3, ZMIZ1, ZNF189, ZNF205, ZNF33B, ZNF395, ZNF446, ZNF488, ZNF518B, ZNF536, ZNF544, ZNF546, ZNF575, ZNF579, ZNF596, ZNF704, ZNF710, ZNF711, ZNF75A, ZNG1F, ZSCAN10, ZSWIM2, ZSWIM5, ZYG11B
Column: Table3.XLSX-Down-male-Gene_symbol
Caption: Click here for additional data file

Paper: PMC9643577 (part 3 of 4)
